Paper: PMC3081393
Source: Rummagene, which extracts columns of genes from supplementary tables. Genes are given as human symbols even where the study used another organism, and not in the table's order.

Column: v1.xml-Table_1-Gene_Symbol
Genes (6): ABCC2 ABCC1 ABCC5 ABCC3 ABCG2 ABCB1
